Source: Rummagene, which extracts columns of genes from supplementary tables. Genes are given as human symbols even where the study used another organism, and not in the table's order.

Genes (10): SLC24A2, SLC30A3, SLC7A14, SLC1A6, SCN4A, SLC8A2, HTR1B, CXCL12, SLC38A5, ADGRA2
Column: nihms800474.nxml--NPC_TD_x_WS
Caption: Differential expression analyses revealed misregulated genes among the three genotypes (Extended Data Fig. 3e–h; **Extended Data Table 1**)  List of top ten most significant differentially expressed genes in WS compared to TD for NPC and neuronsGene nameSCN4ASLC7A14SLC38A5ADGRA2SLC1A6CXCL12SLC30A3SLC8A2HTR1BSLC24A2

Paper: PMC4995142
